Paper: PMC8127234
Gene lists read by software from the paper's tables and supplementary files (Rummagene). Names were converted to human gene symbols, whatever the organism studied; row order is not kept.

Column: 12885_2021_8319_MOESM3_ESM.docx-0-Gene
Caption: survival analysis of 763 upregulated genes, and the impact of 120 genes (Supplementary Table **S2**)  Additional file 3: Supplementary Table S2 120 genes associated with PRCC overall survival
Genes (114): ABCD2 ADAM19 AIM2 AQP9 ART4 BLK BST2 C1R C1S CALHM2 CAMK4 CARMIL2 CCDC80 CCL19 CCL21 CD19 CD38 CD44 CD79A CD79B CD80 CD8A CLIC2 COL22A1 COL6A3 CP CPNE5 CPXM1 CREB3L1 CTHRC1 CXCL10 CXCL11 CXCL13 CXCR5 DCN DERL3 EFEMP1 EMILIN1 F13A1 FAP FCRL2 FCRL3 FCRL5 FCRLA FMO3 GBP4 GGT5 GPAT2 GPR174 GPR68 GRAMD1B GZMB HAPLN3 HEPH HLX HOPX HS3ST3A1 HSD11B1 HTR2B IL15RA IL21R IL6 INMT ISLR ITGA4 ITIH3 ITM2A KCNN4 KYNU LAG3 LEF1 LUM MFAP5 MGP MS4A1 MX2 NELL2 NIPAL4 NKG7 NRP2 OAS2 PDCD1 PDGFRA PNOC PODN POSTN POU2AF1 PRDM8 PRELP PRR5L PTGIR RFLNA RFTN1 S100B SELL SEMA6B SEMA7A SERPINA3 SERPINE1 SFRP1 SH2D2A SP140 SPIB ST8SIA4 STEAP4 STING1 TIGIT TMEM119 TNFRSF9 TSPAN8 UBD UCP2 VNN2 WNT10A

Column: 12885_2021_8319_MOESM2_ESM.docx-0-CREB3L1
Caption: volcano plots with the cutoffs of |Log2FC| > 1 and FDR < 0.05 (Fig. **S1**)  Additional file 2: Supplementary Table S1 763 upregulated common genes and 4 downregulated common genes between TCGA and GEO samples
Genes (744): A2M ABCB5 ABCD2 ABI3 ACAP1 ACKR1 ACP5 ACSL5 ADA2 ADAM19 ADAMDEC1 ADGRE1 ADGRE2 ADGRE3 ADH1B ADORA3 ADTRP AGAP2 AIF1 AIM2 ALK ALOX15B ALOX5AP AMPD1 ANKRD22 ANOS1 AOAH AP1S2 APOBR APOC1 APOC2 APOE APOL3 APOL4 AQP9 ARHGAP15 ARHGAP25 ARHGAP30 ARHGAP9 ARHGDIB ARL11 ART4 ASB2 ASCL2 ATP6V0D2 BASP1 BATF BCAT1 BCL2A1 BIN2 BIRC7 BLK BMF BST2 BTK C16orf54 C1QA C1QB C1QC C1QL4 C1R C1S C1orf162 C1orf54 C2 C3 C3AR1 C4BPA C5AR1 C5AR2 C7 CADM3 CALHM2 CALHM6 CAMK1G CAMK4 CAMP CARD16 CARD9 CARMIL2 CASS4 CBR3 CCDC69 CCDC80 CCL13 CCL18 CCL19 CCL2 CCL21 CCL22 CCL23 CCL3 CCL3L1 CCL4 CCL4L2 CCL5 CCL8 CCR1 CCR2 CCR4 CCR5 CCR7 CCRL2 CD14 CD163 CD163L1 CD180 CD19 CD1C CD1E CD2 CD200R1 CD207 CD209 CD226 CD244 CD247 CD27 CD28 CD300A CD300C CD300LB CD300LF CD33 CD36 CD37 CD38 CD3D CD3E CD3G CD4 CD40LG CD44 CD48 CD5 CD52 CD53 CD5L CD6 CD69 CD7 CD74 CD79A CD79B CD80 CD83 CD84 CD86 CD8A CD8B CD96 CDA CDH23 CEACAM21 CEBPA CELF2 CES1 CETP CFD CFH CFP CGNL1 CHD5 CHI3L1 CHI3L2 CHIT1 CHRDL1 CHRNA1 CIITA CIROZ CLEC10A CLEC12A CLEC2B CLEC4A CLEC4E CLEC7A CLIC2 CMKLR1 CNRIP1 COL22A1 COL6A3 COLEC12 CORO1A CP CPNE5 CPXM1 CR1 CRHBP CRTAC1 CRTAM CRYBB1 CSF1R CSF2RA CSF2RB CSF3R CST7 CSTA CTHRC1 CTLA4 CTSE CTSK CTSS CTSW CWH43 CXCL10 CXCL11 CXCL12 CXCL13 CXCL8 CXCL9 CXCR2 CXCR3 CXCR4 CXCR5 CXCR6 CYBB CYGB CYP2S1 CYRIA CYSLTR1 CYTH4 CYTIP DAPL1 DAPP1 DCANP1 DCN DCSTAMP DEF6 DERL3 DHRS9 DNAJC5B DNASE2B DOCK10 DOCK2 DOK2 DOK3 DPEP2 DTHD1 DUSP2 EFEMP1 EIF1AY ELFN1 ELMO1 EMB EMILIN1 EOMES EPSTI1 EVI2A EVI2B F13A1 FABP5 FAIM2 FAM180A FAM20A FAM78A FAP FASLG FCER1A FCER1G FCER2 FCGR1A FCGR2A FCGR2B FCGR2C FCGR3A FCGR3B FCMR FCN1 FCRL2 FCRL3 FCRL5 FCRL6 FCRLA FERMT3 FGA FGB FGD2 FGG FGR FLI1 FMO3 FOLR2 FOS FOSB FPR1 FPR2 FPR3 FUT7 FXYD5 FYB1 GAL3ST4 GAPT GAS7 GBP4 GBP5 GFI1 GGT5 GGTA1 GIMAP1 GIMAP2 GIMAP4 GIMAP5 GIMAP6 GIMAP7 GIMAP8 GLDN GLIPR1 GMFG GNA15 GNB4 GNG2 GNGT2 GPAT2 GPNMB GPR141 GPR171 GPR174 GPR18 GPR183 GPR34 GPR55 GPR65 GPR68 GPR82 GPR84 GPSM3 GRAMD1B GRAP2 GSDMA GSTA1 GSTA2 GTSF1 GZMA GZMB GZMH GZMK GZMM HAMP HAPLN3 HAVCR2 HCAR2 HCAR3 HCK HCLS1 HCST HENMT1 HEPH HGF HHEX HK3 HLA-DMA HLA-DMB HLA-DOA HLA-DOB HLA-DPA1 HLA-DPB1 HLA-DQA1 HLA-DQA2 HLA-DQB1 HLA-DQB2 HLA-DRA HLA-DRB1 HLA-DRB5 HLX HMOX1 HOPX HP HPSE HS3ST2 HS3ST3A1 HSD11B1 HTR2B HTR7 HTRA4 HVCN1 ICAM4 ICOS IFI30 IGF1 IGSF6 IKZF1 IKZF3 IL10 IL10RA IL12RB1 IL15RA IL16 IL1B IL1RN IL21R IL2RA IL2RB IL2RG IL34 IL6 IL7R INMT IRAG2 IRAK3 IRF4 IRF8 ISLR ITGA4 ITGAD ITGAL ITGAM ITGAX ITGB2 ITIH3 ITK ITLN1 ITM2A JAML JCHAIN KBTBD8 KCNAB2 KCNE1 KCNJ5 KCNMB1 KCNN4 KIF21B KLHL6 KLRB1 KLRK1 KRT36 KYNU LAG3 LAIR1 LAPTM5 LAT2 LCK LCP1 LCP2 LEF1 LGALS12 LGALS9 LGALS9C LILRA1 LILRA2 LILRA4 LILRA5 LILRA6 LILRB1 LILRB2 LILRB3 LILRB4 LILRB5 LOXL3 LPAR5 LPL LRRC2 LRRC25 LSP1 LST1 LTB LTF LUM LY75 LY86 LY9 LY96 LYL1 LYZ MAFB MAN1C1 MAP4K1 MARCO MATK MCEMP1 MCHR1 ME1 MEI1 MELTF MFAP5 MFNG MFSD2A MGP MILR1 MLPH MMP2 MMP9 MNDA MPEG1 MRC1 MS4A1 MS4A4A MS4A6A MS4A7 MSR1 MX2 MYO1F MYO1G NAALADL1 NCF1 NCF2 NCF4 NCKAP1L NCR3 NELL2 NFAM1 NINJ2 NIPAL4 NKAIN4 NKG7 NLRC4 NLRP1 NLRP12 NLRP3 NMRK2 NNMT NOD2 NPL NRP2 NRROS OAS2 OLFML3 OLR1 OSCAR OSM OTOA P2RX1 P2RX7 P2RY10 P2RY13 P2RY8 PALD1 PARP15 PARVG PCED1B PDCD1 PDCD1LG2 PDE1B PDE4B PDGFRA PDPN PEAK3 PECAM1 PID1 PIK3CG PIK3R5 PIK3R6 PILRA PKD2L1 PLA2G2D PLA2G7 PLAC8 PLAUR PLB1 PLCB2 PLD4 PLEK PLEKHO1 PLIN2 PNOC PODN POSTN POU2AF1 POU2F2 PPP1R16B PRAM1 PRDM1 PRDM8 PRELP PREX1 PRF1 PRKCB PRKCH PRR5L PSTPIP1 PTAFR PTCRA PTGDR PTGDS PTGER4 PTGIR PTGS1 PTGS2 PTPN22 PTPN7 PTPRC PYHIN1 RAB42 RAMP1 RARRES1 RASAL3 RASGRP2 RASGRP4 RASSF2 RASSF5 RBP1 RCSD1 REG1A REG1B REG3G RFLNA RFTN1 RGS1 RGS18 RHOH RIPK3 RNASE1 RNASE2 RNASE6 ROR2 RTN1 RUBCNL RUNX3 S100A4 S100A8 S100A9 S100B S1PR4 SAA1 SAA2 SAMSN1 SASH3 SCIMP SCML4 SDS SELENOM SELL SELP SELPLG SEMA6B SEMA7A SERPINA3 SERPINE1 SERPINF1 SFRP1 SH2D1A SH2D2A SIDT1 SIGLEC1 SIGLEC10 SIGLEC11 SIGLEC14 SIGLEC5 SIGLEC7 SIGLEC8 SIGLEC9 SIRPB2 SIRPG SIT1 SLA SLAMF1 SLAMF6 SLAMF7 SLAMF8 SLC13A3 SLC15A3 SLC1A3 SLC24A4 SLC29A3 SLC2A3 SLC2A5 SLC37A2 SLC38A5 SLC43A1 SLC43A3 SLC7A7 SLC7A8 SLC9A9 SLCO2B1 SLFN12L SNCA SNX20 SOWAHD SP140 SPI1 SPIB SPN SRGN ST8SIA1 ST8SIA4 STAB1 STEAP4 STING1 STX11 SVEP1 SYNE3 TAC1 TAGAP TASL TBC1D10C TBX21 TBXAS1 TCL1A TESPA1 TEX11 THEMIS TIAM1 TIFAB TIGIT TIPE2 TLR10 TLR4 TLR7 TLR8 TM4SF19 TM6SF1 TMC8 TMEM119 TMEM150B TMEM156 TMEM255A TMEM273 TMEM52B TNFRSF13B TNFRSF17 TNFRSF1B TNFRSF8 TNFRSF9 TNFSF13B TNFSF8 TNNI2 TPRG1 TRAF3IP3 TRAT1 TREM1 TREM2 TRIM63 TRPM2 TRPV2 TSPAN8 TYROBP UBASH3A UBD UCP2 UTY VAV1 VNN1 VNN2 VSIG4 WAS WDFY4 WNT10A XCL1 XCL2 ZAP70 ZBP1 ZC3H12D ZFY ZNF804A ZNF831

Column: 12885_2021_8319_MOESM5_ESM.docx-0-Gene
Caption: regression analysis has approved all of 22 genes were significantly with OS (Supplementary Table **S3**)  Additional file 5: Supplementary Table S3 Univariate cox proportional hazard regression analysis of 22 genes based on TCGA database
Genes (17): CCL19 CCL21 CD19 CD38 CD44 CD80 CXCL10 CXCL13 CXCR5 GZMB IL21R IL6 ITGA4 LAG3 PDCD1 SELL TNFRSF9
